Paper: PMC12499779
Gene lists read by software from the paper's tables and supplementary files (Rummagene). Names were converted to human gene symbols, whatever the organism studied; row order is not kept.

Column: medi-104-e45134.nxml-Table_1-Gene_symbol
Genes (99): ADIPOQ, AHSP, AK5, ALAS2, AMOTL2, AQP9, ASGR2, AZGP1, BTNL9, CACNB3, CATSPER2, CCR3, CD36, CIDEA, CIMIP5, CLC, CMTM2, CPA3, CSF3R, CXCL8, DNAJC3, DUSP1, EGR1, ELAPOR1, ERP29, FABP4, FAM120A, FPR1, FUS, FUT7, G0S2, GBA2, GPD1, GUCY1B1, HADH, HBD, HBM, HBQ1, HLF, HSD11B1, HSD17B8, HTR2A, IDI1, IFRD2, INHBB, ITGA8, JUNB, KLF4, LEP, LPL, MAF, MBP, MESP1, MGST1, MMP25, MRO, NAB2, NBEA, NEU3, NFE2, NR4A1, OSM, PADI4, PLAAT3, PLIN1, PPP1R1A, PRDM8, PROK2, RAC3, RASL11A, RBP4, RBP7, RGCC, RGS16, RPS6KA5, S100A12, S100P, SGIP1, SLC19A3, SLF2, SNED1, SOCS3, SPTBN1, STEAP1, TBL1X, TCF15, TMEM252, TMEM35A, TNKS, TNMD, TPO, TSHZ2, U2SURP, VNN2, WNT11, ZFP36, ZNF680, ZNF740, ZZEF1
